Paper: PMC7275552
Gene lists read by software from the paper's tables and supplementary files (Rummagene). Names were converted to human gene symbols, whatever the organism studied; row order is not kept.

Column: 12881_2020_Article_1059.nxml--High_low_HbF_level; 12881_2020_1059_MOESM2_ESM.xlsx-Sheet1-Unnamed_4
Caption: pipeline and mutation prioritization, we identified six SNPs in genes (ZBTB7A, CHD4, HBB, PGLYRP1, MBD**3**)  Genes with high deleterious and loss-of-function mutations in SCA patients from Tanzania. Details of mutation on SNPs below can be found in Supplementary File: Table S2ZBTB7ACHD4HBBPGLYRP1MBD3MYB
Genes (10): BCL11A CHD4 HBB HBG2 HOXA9 KLF1 MBD3 MYB PGLYRP1 ZBTB7A

Column: 12881_2020_Article_1059.nxml--Gene
Genes (6): CHD4 HBB MBD3 MYB PGLYRP1 ZBTB7A

Column: 12881_2020_1059_MOESM1_ESM.docx-0-Target_genes
Caption: patients from Tanzania. Details of gene variants can be found in Supplementary File: Table **S1**  Additional file 1: Table S1. Summary of chromosomal positions and sequenced regions of the targeted genes
Genes (11): BCL11A CHD4 HBB HBG1 HBG2 HOXA9 KLF1 MBD3 MYB PGLYRP1 ZBTB7A
